Paper: PMC5379542
Source: Rummagene, which extracts columns of genes from supplementary tables. Genes are given as human symbols even where the study used another organism, and not in the table's order.

Column: 13048_2017_321_MOESM1_ESM.docx-0-Genes
Caption: reverse transcription kit (Takara). The sequences of PCR primers were displayed in Additional file **1**  The sequences of PCR primers used in this study. (DOCX 13 kb)
Genes (6): CASP3, EZH2, IGF1, MMP9, PARP1, RFX6
